Paper: PMC11106271 (part 3 of 4)
Source: Rummagene, which extracts columns of genes from supplementary tables. Genes are given as human symbols even where the study used another organism, and not in the table's order.

Column: 41467_2024_48427_MOESM7_ESM.xlsx-IPOND-DIA-statistics-GENES
Genes (2379): A2ML1, AAAS, AACS, AAMP, AARS1, AARS2, AASDHPPT, ABCA12, ABCE1, ABCF1, ABCF2, ABCF3, ABHD12, ABI1, ABR, ACAA2, ACACA, ACACB, ACAD9, ACADM, ACADSB, ACADVL, ACAT1, ACAT2, ACLY, ACO2, ACOT1, ACOT7, ACOT9, ACP1, ACSL3, ACSL4, ACSS2, ACTBL2, ACTG2, ACTL6A, ACTN1, ACTN4, ACTR2, ACTR3, ACTR8, ADAR, ADD1, ADH5, ADISSP, ADNP, ADSL, ADSS2, AEBP2, AFF4, AFG2B, AFG3L2, AGAP3, AGL, AGPS, AHCTF1, AHCY, AHCYL1, AHDC1, AHNAK, AHNAK2, AHSA1, AIFM1, AIFM2, AIP, AK1, AK2, AK3, AK4, AK6, AKR1A1, AKR1B1, AKR1E2, ALB, ALDH18A1, ALDH1A3, ALDH1B1, ALDH3A2, ALDH6A1, ALDH7A1, ALDH9A1, ALDOA, ALKBH5, ALOX12B, ALYREF, AMPD2, ANAPC7, ANKLE2, ANKRD1, ANKS6, ANLN, ANP32A, ANP32B, ANP32E, ANXA1, ANXA11, ANXA2, ANXA4, ANXA5, ANXA6, ANXA7, AP1B1, AP1G1, AP1M1, AP1S1, AP1S2, AP2A1, AP2B1, AP2M1, AP2S1, AP3B1, AP3D1, AP3M1, APEH, APEX1, APEX2, API5, APIP, APOB, APOOL, APRT, APTX, AQR, ARAP1, ARCN1, ARF4, ARF6, ARFGAP2, ARFIP1, ARFIP2, ARG1, ARHGAP1, ARHGAP17, ARHGAP18, ARHGAP29, ARHGDIA, ARHGEF1, ARHGEF2, ARID1A, ARID2, ARID5B, ARIH1, ARIH2, ARL14EP, ARL2, ARL3, ARL4C, ARL6IP4, ARL8B, ARMC10, ARMC6, ARMC8, ARMC9, ARMCX1, ARMCX3, ARPC1B, ARPC2, ARPC3, ARPC4, ARPC5, ASCC2, ASCC3, ASF1A, ASH2L, ASNS, ASPH, ATAD1, ATAD2, ATAD2B, ATAD3A, ATAD3B, ATAD5, ATF2, ATF7IP, ATG3, ATIC, ATM, ATOX1, ATP1A1, ATP2A2, ATP2B1, ATP2B3, ATP5F1A, ATP5F1B, ATP5F1C, ATP5ME, ATP5MK, ATP5PB, ATP5PD, ATP5PO, ATP6V0D1, ATP6V1A, ATP6V1B2, ATP6V1E1, ATP6V1H, ATR, ATRIP, ATRX, ATXN10, ATXN2L, ATXN7L3B, AXL, AZGP1, BAG2, BAG3, BAG6, BARD1, BAZ1A, BAZ1B, BAZ2A, BBX, BCAP31, BCCIP, BCKDK, BCLAF1, BCR, BCS1L, BEND3, BLM, BLVRA, BMI1, BMPR1A, BNC2, BOD1L1, BOLA2, BOP1, BPTF, BRAT1, BRCA1, BRCC3, BRD1, BRD2, BRD4, BRIP1, BROX, BRWD1, BSG, BTAF1, BUB3, BUD23, BUD31, BYSL, BZW1, BZW2, C11orf68, C11orf98, C19orf53, C1orf35, C5orf24, C8orf33, C9orf78, CABIN1, CACYBP, CAD, CALD1, CALML5, CALU, CAMK2D, CAND1, CAP1, CAPN1, CAPN2, CAPN7, CAPNS1, CAPRIN1, CAPZA1, CAPZB, CARD19, CARM1, CARS1, CARS2, CASP14, CASP2, CAT, CAV1, CBFB, CBX1, CBX3, CBX5, CBX8, CCAR1, CCAR2, CCDC22, CCDC57, CCDC71L, CCDC86, CCDC93, CCND1, CCNT1, CCT2, CCT3, CCT4, CCT5, CCT6A, CCT7, CCT8, CD2BP2, CD44, CDC20, CDC23, CDC27, CDC37, CDC45, CDC5L, CDC73, CDCA5, CDCA7, CDCA7L, CDCA8, CDCP1, CDK1, CDK11B, CDK13, CDK2, CDK5, CDK5RAP3, CDK7, CDK9, CDSN, CDYL, CEBPB, CELF1, CENPB, CENPC, CENPF, CENPV, CEP170, CEP295, CFAP20, CFDP1, CFL1, CFL2, CGGBP1, CHAF1A, CHAF1B, CHAMP1, CHCHD3, CHD1, CHD1L, CHD2, CHD3, CHD4, CHD8, CHD9, CHLSN, CHMP4B, CHORDC1, CHRAC1, CHTF18, CHTOP, CIAPIN1, CIRBP, CIT, CKAP2L, CKAP4, CKAP5, CLASP1, CLIC1, CLIC4, CLIP1, CLPB, CLPX, CLSPN, CLTA, CLTC, CLUH, CMAS, CMPK1, CMSS1, CMTR1, CNDP2, CNN2, CNN3, CNOT1, CNOT12, CNOT9, CNP, COL12A1, COL13A1, COLGALT1, COPA, COPB1, COPB2, COPG1, COPG2, COPS2, COPS3, COPS4, COPS6, COPS7A, COPS7B, COPZ1, CORO1B, CORO1C, CORO7, COTL1, COX15, COX19, COX4I1, COX5A, COX5B, COX7C, COXFA4, CPNE1, CPNE3, CPOX, CPSF2, CPSF3, CPSF6, CPSF7, CPT1A, CRIPT, CRNKL1, CROCC, CS, CSDE1, CSE1L, CSF1R, CSK, CSNK1A1, CSNK2A2, CSTA, CSTB, CSTF1, CSTF2, CSTF3, CTBP1, CTBP2, CTCF, CTDP1, CTDSPL2, CTNNA1, CTNNB1, CTNND1, CTPS1, CTR9, CTSD, CTTN, CTU1, CUL1, CUL2, CUL3, CUL4A, CUL4B, CUL5, CUTC, CWF19L1, CXADR, CXXC1, CXorf38, CYB5R1, CYB5R3, CYCS, CYFIP1, CYLD, DAD1, DAP3, DARS1, DBN1, DBNL, DBR1, DBT, DCAF1, DCAF5, DCAF8, DCD, DCHS2, DCK, DCLRE1A, DCTN1, DCTN2, DCTN3, DCTN4, DDA1, DDB1, DDOST, DDX1, DDX17, DDX18, DDX20, DDX21, DDX23, DDX24, DDX27, DDX28, DDX3X, DDX41, DDX42, DDX46, DDX47, DDX5, DDX50, DDX54, DDX6, DECR1, DEK, DENR, DGLUCY, DHCR24, DHCR7, DHFR2, DHX15, DHX16, DHX29, DHX30, DHX36, DHX37, DHX38, DHX40, DHX9, DIAPH1, DIDO1, DIMT1, DIP2B, DIS3, DKC1, DLAT, DLD, DLG1, DLST, DMAP1, DNAAF5, DNAH9, DNAJA1, DNAJA2, DNAJA3, DNAJB1, DNAJB4, DNAJC11, DNAJC13, DNAJC2, DNAJC30, DNAJC7, DNAJC8, DNAJC9, DNLZ, DNM1L, DNM2, DNMBP, DNMT1, DNTTIP1, DNTTIP2, DOCK1, DOCK10, DOCK7, DOK1, DONSON, DPCD, DPF2, DPP9, DPYSL2, DPYSL3, DR1, DRAP1, DRG1, DRG2, DSC1, DSCC1, DSG1, DSP, DST, DSTN, DTD1, DTL, DTYMK, DUS1L, DUS3L, DUSP12, DUSP23, DUSP3, DYNC1H1, DYNC1I2, DYNC1LI1, DYNC1LI2, DYSF, EARS2, EBNA1BP2, EBP, ECE1, ECH1, ECHDC1, ECPAS, ECT2, EDC4, EDF1, EEA1, EED, EEF1A2, EEF1B2, EEF1D, EEF1G, EEF2, EFCAB5, EFHD2, EFTUD2, EGFR, EHD1, EHD2, EHD4, EHMT1, EHMT2, EIF2A, EIF2B3, EIF2B4, EIF2S1, EIF2S2, EIF2S3, EIF3A, EIF3B, EIF3D, EIF3E, EIF3F, EIF3H, EIF3I, EIF3K, EIF3L, EIF4A1, EIF4A2, EIF4A3, EIF4B, EIF4E, EIF4G1, EIF4G2, EIF4G3, EIF4H, EIF5, EIF5A, EIF5B, EIF6, ELAC2, ELAVL1, ELOA, ELOB, ELOC, ELP1, ELP3, EMC1, EMC2, EMD, EMG1, EML3, EML4, ENO1, ENTPD8, EPG5, EPHA2, EPHB2, EPM2AIP1, EPRS1, EPS8, ERAL1, ERCC1, ERCC3, ERCC4, ERCC5, ERCC6, ERGIC1, ERH, ERLIN1, ERP29, ESCO2, ESD, ESYT1, ESYT2, ETF1, ETFA, ETFB, ETHE1, EWSR1, EXO1, EXOC1, EXOC4, EXOC5, EXOC6B, EXOC7, EXOSC1, EXOSC10, EXOSC2, EXOSC4, EXOSC5, EXOSC6, EXOSC8, EXOSC9, EYA3, EZH2, EZR, FAAP100, FABP5, FAF1, FAH, FAM111A, FAM111B, FAM120A, FAM50A, FAN1, FANCB, FANCD2, FANCI, FANCL, FANCM, FARSA, FARSB, FASN, FASTKD2, FASTKD4, FASTKD5, FAU, FBL, FBLIM1, FBXL18, FBXO22, FBXO28, FBXO38, FEN1, FGD4, FGF2, FH, FHL2, FHL3, FIP1L1, FIZ1, FKBP3, FKBP4, FLG, FLII, FLNA, FLNB, FLNC, FLOT1, FLYWCH2, FN1, FNDC3A, FOSL1, FOXC2, FOXK1, FOXK2, FOXP1, FOXRED1, FRA10AC1, FRK, FSCN1, FTO, FTSJ3, FUBP1, FUBP3, FUS, FXR1, G3BP1, G3BP2, G6PD, GAK, GALK1, GAPDH, GAPVD1, GAR1, GARS1, GART, GATA6, GATAD2A, GATAD2B, GBE1, GBF1, GCDH, GCLM, GCN1, GDI2, GEMIN4, GEMIN5, GET3, GFM1, GFPT1, GGCT, GHITM, GIGYF2, GINS1, GINS3, GIPC1, GIT1, GLOD4, GLRX, GLRX3, GLS, GLUD1, GLYR1, GMPPA, GMPPB, GMPS, GNAI2, GNAS, GNE, GNL1, GNL3, GNL3L, GNPDA1, GOLGA3, GOPC, GOT1, GOT2, GPATCH4, GPATCH8, GPD2, GPI, GPKOW, GPNMB, GPS1, GPX8, GRB2, GRPEL1, GRSF1, GRWD1, GSDMA, GSDME, GSPT1, GSR, GSTK1, GSTO1, GTF2B, GTF2F1, GTF2F2, GTF2I, GTF3C1, GTF3C2, GTF3C3, GTF3C4, GTF3C5, GTPBP4, GTPBP6, GTSE1, GYS1, GZF1, H1-1, H1-10, H1-5, H2AC21, H2BC14, H2BC26, H3-7, H4C1, HACD3, HADHA, HADHB, HARS1, HAS1, HAT1, HCFC1, HDAC1, HDAC2, HDAC3, HDGF, HDGFL2, HDGFL3, HDHD5, HDLBP, HEATR1, HEATR3, HEBP1, HECTD1, HELLS, HERC4, HEXB, HGS, HIBADH, HIBCH, HIRA, HIRIP3, HK1, HK2, HLA-C, HLTF, HMBS, HMCES, HMG20A, HMGA1, HMGA2, HMGB1, HMGB2, HMGB3, HMGCL, HNRNPA0, HNRNPA1, HNRNPA2B1, HNRNPA3, HNRNPAB, HNRNPC, HNRNPD, HNRNPDL, HNRNPF, HNRNPH1, HNRNPH3, HNRNPK, HNRNPL, HNRNPLL, HNRNPM, HNRNPR, HNRNPU, HNRNPUL1, HNRNPUL2, HP1BP3, HPF1, HPRT1, HPS6, HS3ST5, HSD17B10, HSD17B11, HSD17B4, HSDL2, HSP90AA1, HSP90AB1, HSP90B1, HSPA4, HSPA4L, HSPA5, HSPA6, HSPA8, HSPA9, HSPB1, HSPB8, HSPBP1, HSPD1, HSPE1, HSPH1, HTATSF1, HUWE1, IARS1, IARS2, IDE, IDH1, IDH3A, IDH3B, IER5, IFI16, IFIT1, IFIT2, IFIT3, IFIT5, IGBP1, IGF2BP2, IGF2BP3, IK, IKBIP, IKBKB, IKBKE, IKBKG, ILF2, ILF3, ILK, ILKAP, IMMT, IMPDH1, IMPDH2, INCENP, INF2, INPPL1, INTS1, INTS10, INTS11, INTS13, INTS2, INTS5, INTS7, INTS8, INTS9, IPO4, IPO5, IPO7, IPO8, IQGAP1, IRAK1, IRF2BP1, IRF2BPL, IRF5, IST1, ITGA3, ITGA5, ITGB1, ITGB6, IVD, IWS1, JMJD1C, JPT2, JUN, JUP, KARS1, KAT6A, KAT7, KATNAL1, KATNAL2, KATNB1, KBTBD2, KDM1A, KDM1B, KDM2A, KDM3B, KEAP1, KHDRBS1, KHSRP, KIF11, KIF18B, KIF1B, KIF20B, KIF22, KIF23, KIF2A, KIF2C, KIF4A, KIF5B, KIFBP, KIFC1, KIN, KLC1, KLC2, KLF16, KLHL4, KMT2A, KNSTRN, KNTC1, KPLCE, KPNA2, KPNA4, KPNA6, KPNB1, KRR1, KRT1, KRT10, KRT13, KRT14, KRT16, KRT17, KRT18, KRT2, KRT3, KRT5, KRT6A, KRT6B, KRT72, KRT77, KRT78, KRT8, KRT80, KRT9, KTN1, L2HGDH, L3MBTL3, LACTB, LAMP1, LANCL1, LARP1, LARP4, LARP7, LARS1, LARS2, LASP1, LBR, LDHA, LDHB, LGALS1, LGALS7, LIG1, LIG3, LIMA1, LMAN1, LMAN2, LMF2, LMNA, LMNB1, LMNB2, LNPK, LONP1, LORICRIN, LPCAT2, LPP, LRIF1, LRPPRC, LRRC40, LRRC41, LRRC47, LRRC59, LRRK1, LRWD1, LSM12, LSM3, LTA4H, LUC7L, LUC7L2, LUC7L3, LYPLA1, LYPLA2, LYPLAL1, MACF1, MACROH2A1, MAD1L1, MAD2L1, MAFF, MAFG, MAGED2, MAGOHB, MAGT1, MAP1A, MAP1B, MAP2, MAP2K1, MAP2K3, MAP4, MAP7D1, MAP7D3, MAPK1, MAPK14, MAPK3, MAPRE1, MARCHF5, MARS1, MAT2A, MAT2B, MATR3, MAX, MBD1, MBD2, MBD3, MBOAT7, MCCC1, MCCC2, MCM10, MCM2, MCM3, MCM4, MCM5, MCM6, MCM7, MCM9, MCMBP, MCTS1, MCU, MDC1, MDH1, MDH2, MDN1, MEAF6, MECOM, MECP2, MED14, MED16, MEF2D, MEMO1, MEN1, MEPCE, METAP1, METTL16, METTL3, MGST2, MID1, MID1IP1, MIS18BP1, MKI67, MLEC, MLH1, MLKL, MMP14, MMS19, MMS22L, MMUT, MNAT1, MOCS3, MOGS, MORC3, MORF4L2, MOV10, MPG, MPP1, MRE11, MRM3, MROH8, MRPL12, MRPL13, MRPL15, MRPL21, MRPL27, MRPL37, MRPL38, MRPL39, MRPL43, MRPL45, MRPS16, MRPS18A, MRPS2, MRPS22, MRPS23, MRPS24, MRPS27, MRPS28, MRPS9, MRRF, MRTO4, MSH2, MSH3, MSH6, MSN, MT-CO2, MTA1, MTA2, MTA3, MTAP, MTCH1, MTCH2, MTDH, MTHFD1, MTHFD1L, MTHFD2, MTMR1, MTR, MTREX, MTX1, MTX2, MUCL1, MVP, MYADM, MYH10, MYH14, MYH9, MYL6, MYL9, MYLK, MYO19, MYO1A, MYO1B, MYO1C, MYO1E, MYO5A, MYOF, NAA15, NACA, NACC1, NAGK, NAMPT, NANS, NAP1L4, NAPA, NAPG, NARS1, NASP, NAT10, NBN, NCAPD2, NCAPD3, NCAPG2, NCAPH2, NCBP1, NCBP2, NCDN, NCKAP1, NCOR2, NCSTN, NDE1, NDRG3, NDUFA10, NDUFA6, NDUFA9, NDUFB11, NDUFB4, NDUFS1, NDUFS6, NDUFS7, NDUFV1, NDUFV2, NEB, NEDD4L, NEDD8, NEIL1, NEK7, NEK9, NELFA, NELFB, NELFE, NEXN, NFKB2, NFS1, NHERF1, NHLRC2, NIBAN2, NIPBL, NIPSNAP1, NIPSNAP2, NLE1, NMD3, NME1, NME7, NMNAT1, NMT1, NNT, NOB1, NOC2L, NOL7, NOLC1, NONO, NOP2, NOP56, NOP58, NOSIP, NPEPPS, NPLOC4, NPM1, NPM3, NQO1, NR2C2, NR2F2, NRF1, NRP1, NSD2, NSD3, NSF, NSFL1C, NSMCE3, NSMCE4A, NSUN2, NT5C2, NT5DC2, NT5DC3, NTHL1, NUB1, NUBP1, NUCLEOLIN, NUDC, NUDCD1, NUDCD2, NUDT21, NUF2, NUMA1, NUP107, NUP133, NUP153, NUP155, NUP160, NUP205, NUP35, NUP37, NUP88, NUP93, NUP98, NUSAP1, NUTF2, NXF1, OAS3, OAT, OCIAD1, OCRL, OGA, OGDH, OGFOD1, OGT, OLA1, OPA1, ORC1, ORC2, ORC3, ORC4, ORC5, ORC6, OTUB1, OTULIN, OXCT1, P4HB, PA2G4, PABPC1, PABPC3, PABPC4, PABPN1, PACSIN2, PAF1, PAFAH1B1, PAICS, PAK1IP1, PALLD, PANX2, PAPOLA, PAPSS1, PAPSS2, PARP1, PARP4, PATZ1, PAWR, PAX6, PBK, PBRM1, PBX2, PC, PCBP1, PCBP2, PCCA, PCCB, PCID2, PCK2, PCLAF, PCMT1, PCNA, PCNP, PCYT1A, PDAP1, PDCD11, PDCD4, PDCD5, PDCD6IP, PDE12, PDF, PDHA1, PDHB, PDHX, PDIA3, PDIA4, PDIA6, PDLIM1, PDLIM4, PDLIM5, PDLIM7, PDPR, PDS5A, PDS5B, PDXDC1, PDXP, PEBP1, PEG10, PELO, PELP1, PES1, PEX1, PEX5, PFDN1, PFDN2, PFDN6, PFKFB3, PFKFB4, PFKL, PFKM, PFKP, PFN1, PFN2, PGAM5, PGD, PGK1, PGP, PGRMC1, PGRMC2, PHB1, PHB2, PHC2, PHC3, PHF1, PHF14, PHF2, PHF23, PHF5A, PHF6, PHGDH, PHIP, PHKB, PI4K2A, PIAS1, PIAS3, PIAS4, PICALM, PIK3R5, PIN1, PITRM1, PKM, PKN2, PKP1, PLAA, PLD3, PLEC, PLOD1, PLOD2, PLOD3, PLP2, PLRG1, PLS3, PML, PMM2, PMPCA, PMPCB, PMS1, PMS2, PNKP, PNPLA8, PNPT1, PODXL, POF1B, POGK, POGZ, POLA1, POLA2, POLD1, POLD2, POLD3, POLDIP2, POLDIP3, POLE, POLE2, POLE3, POLE4, POLG, POLR1C, POLR1D, POLR1G, POLR2A, POLR2B, POLR2E, POLR2G, POLR2L, POLR3A, POLR3C, POLR3F, POP1, PPA1, PPA2, PPHLN1, PPIA, PPIB, PPID, PPIE, PPIF, PPIH, PPIL3, PPIL4, PPM1G, PPME1, PPP1CA, PPP1CB, PPP1CC, PPP1R10, PPP1R12A, PPP1R13L, PPP1R18, PPP2R1A, PPP2R2A, PPP3CA, PPP4C, PPP4R3A, PRAF2, PRDM2, PRDX1, PRDX2, PRDX3, PRDX5, PRDX6, PREB, PRIM1, PRIM2, PRKAA1, PRKAG1, PRKAR1A, PRKAR2A, PRKCA, PRKDC, PRKX, PRMT1, PRMT5, PRPF19, PRPF3, PRPF31, PRPF4, PRPF40A, PRPF6, PRPF8, PRRC2A, PRRC2C, PRSS3, PSAT1, PSIP1, PSMA1, PSMA3, PSMA4, PSMA5, PSMA6, PSMA7, PSMB1, PSMB2, PSMB4, PSMB5, PSMB6, PSMB7, PSMC1, PSMC2, PSMC3, PSMC4, PSMC5, PSMC6, PSMD1, PSMD10, PSMD11, PSMD12, PSMD13, PSMD14, PSMD2, PSMD3, PSMD4, PSMD5, PSMD6, PSMD8, PSMD9, PSME1, PSME3, PSME3IP1, PSMG1, PSMG2, PSPC1, PTBP1, PTCD1, PTCD3, PTPA, PTPN1, PTPN11, PTPN12, PTPN2, PTPN23, PUF60, PUM1, PUS1, PUS7, PWP2, PYCR1, PYCR2, PYCR3, PYGB, PYGL, QARS1, QKI, QTRT1, RAB18, RAB1B, RAB35, RAB39A, RAB3GAP1, RAB3GAP2, RAB5C, RAB7A, RAB8A, RABGGTB, RAC1, RACGAP1, RACK1, RAD18, RAD21, RAD50, RAD54B, RAD54L2, RAI1, RALY, RAN, RANBP1, RANBP2, RANBP6, RANGAP1, RAP2C, RARS1, RARS2, RAVER1, RB1, RBBP4, RBBP5, RBBP7, RBM10, RBM12, RBM14, RBM17, RBM22, RBM25, RBM27, RBM28, RBM39, RBM8A, RBMX, RBPJ, RCC1, RCC2, RCL1, RCOR1, RCOR3, RDH11, RDH14, RDX, RECQL, RECQL5, RELA, REPIN1, REXO2, RFC1, RFC2, RFC3, RFC4, RFC5, RFT1, RHOG, RHOT1, RHOT2, RIF1, RIN1, RIOX2, RLF, RMI1, RNASEH2A, RNASEH2B, RNASEH2C, RNF113A, RNF114, RNF20, RNF213, RNF214, RNF220, RNF31, RNF40, RNGTT, RNH1, RNMT, RNPEP, ROCK2, RP1L1, RPA1, RPA2, RPA3, RPAP3, RPL10, RPL10A, RPL11, RPL12, RPL13, RPL13A, RPL14, RPL15, RPL17, RPL18, RPL18A, RPL19, RPL21, RPL22, RPL23, RPL23A, RPL24, RPL27, RPL27A, RPL28, RPL29, RPL3, RPL30, RPL31, RPL32, RPL34, RPL35, RPL35A, RPL36, RPL38, RPL4, RPL5, RPL6, RPL7, RPL7A, RPL8, RPL9, RPLP0, RPLP2, RPN1, RPN2, RPP30, RPRD1A, RPRD1B, RPS11, RPS12, RPS13, RPS14, RPS15, RPS15A, RPS16, RPS18, RPS19, RPS2, RPS20, RPS21, RPS23, RPS24, RPS25, RPS26, RPS27, RPS28, RPS29, RPS3, RPS3A, RPS4X, RPS5, RPS6, RPS6KA3, RPS6KA4, RPS7, RPS8, RPS9, RPTOR, RRBP1, RRM1, RRM2, RRP1, RRP12, RRP15, RRP1B, RRP9, RSF1, RSL1D1, RSU1, RTCA, RTCB, RTF1, RTF2, RTRAF, RUVBL1, RUVBL2, RXRA, RXRB, S100A10, S100A11, S100A6, S100A8, S100A9, SACM1L, SACS, SAE1, SAFB, SAFB2, SAMHD1, SAMM50, SAP130, SAP30BP, SAR1A, SARM1, SARNP, SART1, SART3, SBDS, SBNO1, SCML2, SCP2, SCYL1, SDCBP, SDE2, SDHA, SDHB, SEC11A, SEC13, SEC16A, SEC22B, SEC23A, SEC23B, SEC24C, SEC31A, SEC61A1, SEC61B, SENP3, SENP6, SEPHS1, SEPTIN10, SEPTIN11, SEPTIN2, SEPTIN7, SEPTIN9, SERBP1, SERPINA12, SERPINB12, SERPINB2, SERPINB3, SERPINB8, SERPINE1, SERPINH1, SET, SETDB1, SETX, SF1, SF3A1, SF3A2, SF3A3, SF3B1, SF3B2, SF3B3, SFN, SFPQ, SFXN1, SFXN3, SGPL1, SGTA, SH3GL1, SH3GLB1, SH3GLB2, SH3KBP1, SHCBP1, SHMT2, SHTN1, SIMC1, SIN3A, SIX3, SKIC2, SKIC3, SKIC8, SKP1, SLAIN2, SLBP, SLC1A5, SLC20A1, SLC25A1, SLC25A10, SLC25A12, SLC25A13, SLC25A22, SLC25A29, SLC25A3, SLC25A4, SLC25A5, SLC2A1, SLC30A7, SLC35B2, SLC3A2, SLC4A1AP, SLF1, SLF2, SLFN5, SLIRP, SLK, SLX4, SMARCA1, SMARCA2, SMARCA4, SMARCA5, SMARCAD1, SMARCAL1, SMARCB1, SMARCC1, SMARCC2, SMARCD2, SMARCE1, SMC1A, SMC2, SMC3, SMC4, SMC5, SMC6, SMCHD1, SMN1, SMNDC1, SMPD4, SMTN, SND1, SNRNP200, SNRNP40, SNRNP70, SNRPA, SNRPA1, SNRPB2, SNRPD1, SNRPD2, SNRPD3, SNTB2, SNU13, SNW1, SNX1, SNX27, SNX3, SNX9, SORD, SP100, SP110, SPAG9, SPART, SPCS3, SPDEF, SPDL1, SPEN, SPIN1, SPTAN1, SPTBN1, SQOR, SQSTM1, SRBD1, SRCAP, SRI, SRM, SRP14, SRP68, SRP72, SRP9, SRPK1, SRPRA, SRPRB, SRRM2, SRRT, SRSF1, SRSF3, SRSF6, SRSF7, SRSF9, SSB, SSBP1, SSR1, SSR4, SSRP1, SSU72, STAG1, STAG2, STAT1, STAT3, STAU1, STEAP3, STIP1, STK26, STMN1, STRAP, STRIP1, STT3A, STT3B, STUB1, STX7, STXBP1, STXBP3, SUB1, SUCLA2, SUGP1, SUGT1, SUMO1, SUMO2, SUPT16H, SUPT5H, SUPT6H, SUPV3L1, SURF4, SUZ12, SVIL, SWAP70, SYNCRIP, SYNE2, SYNGR2, TAB1, TACC1, TACO1, TAGLN2, TALDO1, TANK, TAP2, TARDBP, TARS1, TARS2, TASOR, TBC1D15, TBCA, TBCB, TBCD, TBK1, TBL3, TCAF1, TCEA1, TCEAL4, TCEANC2, TCERG1, TCF20, TCF25, TCOF1, TCP1, TDP2, TEAD1, TENT4B, TERF2, TES, TFAM, TFB2M, TFIP11, TFRC, TGM1, TGM2, TGM3, THAP11, THBS1, THEM6, THOC2, THOC5, THOC6, THOC7, THRAP3, THUMPD1, THYN1, TIAL1, TIMCC, TIMELESS, TIMM44, TJP1, TKT, TLE3, TLK1, TLK2, TLN1, TM9SF3, TMA7, TMCO1, TMED10, TMED9, TMEM11, TMEM167A, TMEM214, TMEM33, TMOD3, TMPO, TMX1, TNPO1, TNPO2, TNPO3, TNRC18, TNS3, TOE1, TOLLIP, TOMM34, TOMM40, TOMM70, TONSL, TOP1, TOP2A, TOP2B, TOP3A, TOPBP1, TOR4A, TP53BP1, TPD52L2, TPI1, TPM1, TPM3, TPM4, TPR, TPX2, TRA2A, TRADD, TRAP1, TRAPPC3, TRAPPC8, TRIM16, TRIM21, TRIM24, TRIM25, TRIM28, TRIM3, TRIM33, TRIM38, TRIM56, TRIM68, TRIOBP, TRIP12, TRIP6, TRIR, TRMT1, TRMT10C, TRMT1L, TRMT2A, TRMT6, TRPS1, TRRAP, TRUB1, TSEN54, TSFM, TSG101, TSLIG3B, TSPO, TSR1, TSR3, TSSC4, TTC1, TTC4, TTI1, TUBA3E, TUBA4A, TUBB, TUBB3, TUBB4B, TUBB6, TUBGCP2, TUFM, TWF1, TWNK, TXLNA, TXN, TXNDC17, TXNDC5, TXNDC9, TXNL1, TXNRD1, U2AF1, U2AF2, U2SURP, UBA1, UBA2, UBA6, UBAP2, UBAP2L, UBASH3B, UBE2D3, UBE2I, UBE2M, UBE2N, UBE2S, UBE3A, UBE3C, UBL4A, UBL5, UBLCP1, UBN1, UBR4, UBR5, UBR7, UBTF, UBXN1, UCHL1, UCHL5, UFC1, UFD1, UFL1, UGDH, UGP2, UHRF1, UHRF2, UNC45A, UNG, UPF1, UPF3B, UPP1, UQCRC1, UQCRC2, USP1, USP10, USP11, USP13, USP14, USP19, USP24, USP3, USP34, USP37, USP39, USP48, USP5, USP7, USP8, USP9X, UTP18, UTP20, UTP25, UTP4, VAC14, VARS1, VASP, VAT1, VBP1, VCL, VCP, VDAC1, VDAC2, VDAC3, VIM, VPS11, VPS16, VPS18, VPS26A, VPS29, VPS35, VPS35L, VPS4A, VPS4B, VPS53, VPS72, VRK1, VTA1, VWA8, WAPL, WASF2, WASHC4, WASHC5, WASL, WBP11, WBP2, WDHD1, WDR1, WDR12, WDR18, WDR36, WDR48, WDR5, WDR54, WDR55, WDR6, WDR70, WDR74, WDR76, WDR77, WDR82, WIZ, WRNIP1, XAB2, XIAP, XPC, XPNPEP3, XPO1, XPO5, XPO7, XPOT, XRCC1, XRCC4, XRCC5, XRCC6, XRN1, XRN2, YARS1, YARS2, YBX1, YES1, YIF1B, YME1L1, YTHDF2, YWHAB, YWHAE, YWHAG, YWHAH, YWHAQ, YWHAZ, YY1, ZBED5, ZBTB10, ZBTB33, ZBTB38, ZBTB39, ZC3H14, ZC3HAV1, ZEB1, ZEB2, ZFR, ZGPAT, ZHX2, ZMPSTE24, ZMYM2, ZMYM3, ZMYM4, ZMYM5, ZMYND11, ZNF146, ZNF16, ZNF185, ZNF189, ZNF207, ZNF217, ZNF24, ZNF280C, ZNF292, ZNF3, ZNF316, ZNF326, ZNF35, ZNF358, ZNF384, ZNF462, ZNF512, ZNF512B, ZNF579, ZNF580, ZNF592, ZNF598, ZNF618, ZNF629, ZNF638, ZNF644, ZNF646, ZNF687, ZNF721, ZNF768, ZNF8, ZNF800, ZNF85, ZNF865, ZNF93, ZNHIT2, ZRANB2, ZRANB3, ZSCAN20, ZSCAN21, ZSWIM8, ZYX
